Gene lists read by software from the paper's tables and supplementary files (Rummagene). Names were converted to human gene symbols, whatever the organism studied; row order is not kept.

Genes (6): CHST3 DSC3 SHD TNC TNR TPR
Column: 41598_2018_Article_24304.nxml--Unnamed_0; 41598_2018_Article_24304.nxml--Abbr
Caption: metrics. A description of the metrics used in this work is given in Table **7**  Description of the validation metrics. Adapted from the work6DSCJICCMSDHSDSHDSMDTPRTNRPPV

Paper: PMC5899127
